Gene lists read by software from the paper's tables and supplementary files (Rummagene). Names were converted to human gene symbols, whatever the organism studied; row order is not kept.

Genes (10): RAF1, FGFR2, MAP2K1, EGFR, NFE2L2, CCND1, ALK, TERT, AKT1, GNAQ
Column: sj-doc-1-tar-10.1177_17534666221135324.doc-0-Point_mutations_SNVs_and_insertion_deletion_variants_indels
Caption: sj-doc-1-tar-10.1177_17534666221135324 – Supplemental material for Interventional pulmonology use of cell-free DNA assay for metastatic non–small cell lung cancer: the UC Davis experience  Click here for additional data file

Genes (11): ALK, CCND2, ERBB2, RB1, FGFR2, TP53, NOTCH1, BRAF, KIT, MAP2K2, GNAS
Column: sj-doc-1-tar-10.1177_17534666221135324.doc-0-Point_mutations_SNVs_and_insertion_deletion_variants_indels_1

Genes (11): TSC1, MAPK1, CCNE1, APC, NPM1, HNF1A, CCND1, ESR1, RET, FGFR3, KRAS
Column: sj-doc-1-tar-10.1177_17534666221135324.doc-0-Point_mutations_SNVs_and_insertion_deletion_variants_indels_2

Genes (11): HRAS, CCND2, AR, EZH2, NTRK1, RHEB, MET, NRAS, VHL, CDH1, MAPK3
Column: sj-doc-1-tar-10.1177_17534666221135324.doc-0-Point_mutations_SNVs_and_insertion_deletion_variants_indels_3

Genes (10): IDH1, ARAF, MYC, CCNE1, FBXW7, NTRK1, RHOA, CDK4, MET, RET
Column: sj-doc-1-tar-10.1177_17534666221135324.doc-0-Point_mutations_SNVs_and_insertion_deletion_variants_indels_4

Genes (10): MLH1, IDH2, NTRK3, CDK6, ROS1, CDK4, ARID1A, PDGFRA, RIT1, FGFR1
Column: sj-doc-1-tar-10.1177_17534666221135324.doc-0-Point_mutations_SNVs_and_insertion_deletion_variants_indels_5

Genes (9): CDK6, FGFR2, MPL, CDK12, PIK3CA, JAK2, ROS1, ATM, PDGFRA
Column: sj-doc-1-tar-10.1177_17534666221135324.doc-0-Point_mutations_SNVs_and_insertion_deletion_variants_indels_6

Genes (9): PIK3CA, BRAF, CDKN2A, JAK3, MTOR, RAF1, FGFR3, SMAD4, EGFR
Column: sj-doc-1-tar-10.1177_17534666221135324.doc-0-Point_mutations_SNVs_and_insertion_deletion_variants_indels_7

Genes (8): KIT, CTNNB1, PTEN, GATA3, ERBB2, MYC, SMO, BRCA1
Column: sj-doc-1-tar-10.1177_17534666221135324.doc-0-Point_mutations_SNVs_and_insertion_deletion_variants_indels_8

Genes (8): GNA11, STK11, NF1, BRCA2, PTPN11, DDR2, KRAS, FGFR1
Column: sj-doc-1-tar-10.1177_17534666221135324.doc-0-Point_mutations_SNVs_and_insertion_deletion_variants_indels_9

Paper: PMC9647290
